Source: Rummagene, which extracts columns of genes from supplementary tables. Genes are given as human symbols even where the study used another organism, and not in the table's order.

Genes (150): ACTL6B, ACTR3B, ADAM22, ADAM23, ADCY8, AIG1, AK4, AP2A2, AP2M1, AQP4, ARHGAP32, ARHGAP39, ARHGAP44, ARHGEF9, ARL6, ATP1A2, ATP2B2, BAALC, BASP1, BMPR2, BRSK1, C2CD2L, CADPS2, CAMK2B, CAMK2G, CAMSAP3, CAP2, CASKIN1, CBARP, CD200, CDH10, CDH20, CDK17, CLMN, CNRIP1, CNTN1, COQ3, COQ5, CPE, CPNE6, DAGLA, DENND4B, DENND5B, DGKB, DGKE, DGKZ, DLD, DLG1, DMWD, DNAJC5, DPP10, DPP6, ECHS1, EGFR, EHD3, EPHB3, ERC2, ERCC4, FAM171A1, FAM241B, FBXO3, FECH, GABBR1, GABRA1, GABRB2, GAD1, GDA, GFOD1, GIT1, GJA1, GNAO1, GNAQ, GNAZ, GNB1, GPM6A, GPM6B, GRAMD4, GRK5, GRM4, GSTM3, HOGA1, HRAS, IDH3G, INPP5A, KIAA0513, KIAA1549L, KIF21A, KIF3B, KTI12, LANCL2, LIPE, LY6H, MAOA, MAP4K3, MAPT, MBLAC2, MFN2, MGAM2, MMAA, MMUT, MPC2, MPP7, MYO18A, NADK2, NCAM1, NCKAP1, NECAP1, NECTIN1, NEGR1, NFASC, NKIRAS1, NLRX1, NME5, NRXN1, NRXN3, NTNG1, OXCT1, PACS1, PDHX, PDK2, PLXNA1, PLXNA2, PLXNA4, POMGNT2, PRKAR1B, PRKAR2B, PTPRS, RAP2B, REEP5, RSPRY1, RTN3, S1PR1, SH3BGRL2, SH3PXD2A, SLC12A5, SLC3A2, SLC4A8, SLC6A1, SLC7A14, SNAP47, SNTA1, SPG7, SRCIN1, STK11, STK32C, STUM, STXBP5L, TUSC2, UQCC1, VAMP2
Column: 43018_2022_510_MOESM2_ESM.xlsx-Tab_44_-_Supplementary_Table_6j-Unnamed_4
Caption: activities as general features for BRCA categorization (Extended Data Fig. 8a,b and Supplementary Tables **1f,g**)  Supplementary Tables 1–12

Genes (131): ACTL6B, ACTR3B, ADAM22, ADAM23, ADCY8, AIG1, AP2A2, AP2M1, AQP4, ARHGAP32, ARHGAP39, ARHGAP44, ARHGEF9, ARL6, ATP1A2, ATP2B2, BAALC, BASP1, BMPR2, BRSK1, C2CD2L, CADPS2, CAMK2B, CAMK2G, CAMSAP3, CAP2, CASKIN1, CBARP, CD200, CDH10, CDH20, CDK17, CLMN, CNRIP1, CNTN1, COQ3, COQ5, CPE, CPNE6, DAGLA, DENND4B, DENND5B, DGKB, DGKE, DGKZ, DLD, DLG1, DMWD, DNAJC5, DPP10, DPP6, ECHS1, EGFR, EHD3, ERC2, ERCC4, FAM171A1, FAM241B, FBXO3, FECH, GABBR1, GABRA1, GABRB2, GDA, GFOD1, GIT1, GJA1, GPM6A, GPM6B, GRK5, GSTM3, HOGA1, IDH3G, INPP5A, KIAA0513, KIF21A, KIF3B, KTI12, LANCL2, LIPE, LY6H, MAOA, MBLAC2, MFN2, MGAM2, MMAA, MPC2, MPP7, MYO18A, NADK2, NCAM1, NCKAP1, NECAP1, NEGR1, NFASC, NKIRAS1, NLRX1, NME5, NRXN1, NRXN3, NTNG1, OXCT1, PACS1, PDHX, PDK2, PLXNA1, PLXNA2, PLXNA4, POMGNT2, PTPRS, RAP2B, REEP5, RSPRY1, RTN3, S1PR1, SH3BGRL2, SLC12A5, SLC3A2, SLC4A8, SLC6A1, SLC7A14, SNAP47, SNTA1, SPG7, SRCIN1, STK11, STK32C, STUM, STXBP5L, TUSC2, VAMP2
Column: 43018_2022_510_MOESM2_ESM.xlsx-Tab_44_-_Supplementary_Table_6j-Unnamed_5
Caption: activities as general features for BRCA categorization (Extended Data Fig. 8a,b and Supplementary Tables **1f,g**)  Supplementary Tables 1–12

Genes (150): ACIN1, ADAR, ARGLU1, ASH2L, ATXN2L, BRD4, BUB3, CASP2, CCAR1, CCDC12, CCDC97, CDK2AP1, CHAMP1, CHEK2, CHERP, CHRAC1, CPSF2, CPSF4, CREBBP, CTDP1, DDX17, DDX23, DDX39B, DDX46, DHFR, DHX9, EIF3G, ESF1, EXT2, FAM76B, FANCI, FUS, GABPA, GART, GATAD2B, GINS3, GPATCH8, GSE1, GTF2E1, GTF3C5, H2AZ1, H2BC12, HCFC1, HDAC2, HDGFL2, HNRNPA1, HNRNPA3, HNRNPC, HNRNPDL, HNRNPH1, HNRNPK, HNRNPL, HNRNPLL, HNRNPM, HNRNPU, ILF3, INTS10, INTS5, IRF2BP2, KHDRBS1, KHSRP, LGALS7B, LOC102724594, LUC7L2, LUC7L3, MAX, MIMS2, NABP2, NCOA3, NFYA, NONO, NOPCHAP1, NUCLEOLIN, NUDT21, NXF1, OCLN, P3H3, PCBP1, PEG10, PNN, PPM1G, PPP4R2, PRCC, PRPF4, PTBP1, RALY, RAVER1, RBBP5, RBBP6, RBBP7, RBM12, RBM14, RBM26, RBM39, RBM8A, RPL9, RPRD1B, RPS17, RSRC2, SAE1, SAFB, SAP130, SARNP, SCAF4, SCAF8, SF3A1, SF3B1, SF3B2, SFPQ, SFRP1, SNRNP40, SNRNP70, SNRPA, SNRPA1, SNRPB, SNRPC, SNRPD2, SNRPE, SP3, SRRT, SRSF10, SRSF3, SRSF7, SSBP3, SUGP1, SUMO2, SUPT5H, SUPT6H, TARDBP, TCEA1, THRAP3, TMA16, TOX4, TRIM28, UBA2, UBAP2L, UBE2E1, UBR7, VAMP8, WBP4, WDR82, WRNIP1, YBX1, YLPM1, ZC3H14, ZC3H4, ZMYM2, ZNF207, ZNF219, ZNF579
Column: 43018_2022_510_MOESM2_ESM.xlsx-Tab_44_-_Supplementary_Table_6j-Unnamed_8
Caption: activities as general features for BRCA categorization (Extended Data Fig. 8a,b and Supplementary Tables **1f,g**)  Supplementary Tables 1–12

Genes (115): ADAR, ARGLU1, ASH2L, BRD4, BUB3, CASP2, CCAR1, CCDC12, CCDC97, CDK2AP1, CHAMP1, CHERP, CHRAC1, CPSF2, CPSF4, CTDP1, DDX17, DDX23, DDX46, DHFR, DHX9, EIF3G, ESF1, EXT2, FAM76B, FANCI, GABPA, GART, GATAD2B, GINS3, GPATCH8, GSE1, GTF2E1, GTF3C5, HCFC1, HDAC2, HNRNPLL, INTS10, INTS5, IRF2BP2, KHDRBS1, KHSRP, LGALS7B, LUC7L2, LUC7L3, MAX, MIMS2, NABP2, NCOA3, NFYA, NONO, NUCLEOLIN, NUDT21, NXF1, P3H3, PEG10, PNN, PPM1G, PPP4R2, PRCC, PRPF4, RALY, RAVER1, RBBP5, RBBP6, RBBP7, RBM12, RBM14, RBM26, RBM39, RBM8A, RPL9, RPRD1B, RPS17, RSRC2, SAE1, SAFB, SAP130, SARNP, SCAF4, SCAF8, SF3A1, SF3B1, SF3B2, SFRP1, SNRNP40, SP3, SRRT, SRSF10, SRSF3, SRSF7, SSBP3, SUGP1, SUMO2, SUPT5H, SUPT6H, TARDBP, TMA16, TOX4, TRIM28, UBAP2L, UBE2E1, UBR7, VAMP8, WBP4, WDR82, WRNIP1, YBX1, YLPM1, ZC3H14, ZC3H4, ZMYM2, ZNF207, ZNF219, ZNF579
Column: 43018_2022_510_MOESM2_ESM.xlsx-Tab_44_-_Supplementary_Table_6j-Unnamed_9
Caption: activities as general features for BRCA categorization (Extended Data Fig. 8a,b and Supplementary Tables **1f,g**)  Supplementary Tables 1–12

Genes (148): ABAT, ACADSB, AHCYL1, ALDH6A1, APBB2, ARFIP1, BBOF1, BBS4, BORCS7, BTRC, C1QTNF7, C4orf36, CABCOCO1, CABP4, CACNA1D, CARF, CCDC170, CEMP1, CFAP157, CFAP184, CFAP43, CFAP57, CFAP69, CFAP70, CIPC, CIRBP, CLUL1, COQ7, CPEB2, CX3CR1, CYB5D1, CYB5D2, DCDC1, DNAAF8, DNAH7, DNAI4, DNAI7, DNAJC16, DNALI1, DRC3, DTWD1, DYNC2H1, DYNC2LI1, DYNLRB2, ECI2, EFCAB12, EFHC1, EIF4E3, ERI2, ETFDH, EVL, FAM47E, FBXL5, FBXO36, FYCO1, GASK1B, GDE1, GLT8D1, GOLGB1, HADHB, HBP1, HECTD2, HMGCL, HNRNPH2, IFT88, IL6ST, IQCH, IQCK, KIF13B, KLHDC1, LAMTOR3, LCA5L, LMAN2L, LRIG1, LZTFL1, MAGI1, MAP2K4, MARCHF8, MRFAP1L1, MYB, MYO5C, NBR1, NDFIP1, NEFL, NEK10, NEK11, NEK5, NME5, NOSTRIN, NPHP1, NUDT6, OCIAD1, OMA1, OSCP1, PATJ, PDHB, PER3, PEX12, PGR, PHYHD1, PIGV, PIH1D2, PNRC2, POLI, PTGER3, PTPRT, QNG1, RABEP1, RBM43, RBM5, RSPH1, RTF1, SAMD15, SEMA3G, SEMA6D, SEPSECS, SH3RF1, SLC25A35, SNAP23, SPATA4, SRARP, ST8SIA6, STC2, SYNC, TAPT1, TASOR, TBC1D9, THSD4, TMEM128, TMEM144, TMEM167B, TMEM232, TMEM59, TMF1, TTC23L, TTC8, UBXN10, UMAD1, USP40, VAMP2, WDR19, WDR31, WDR93, ZBTB14, ZBTB4, ZMYND10, ZNF214, ZNF396
Column: 43018_2022_510_MOESM2_ESM.xlsx-Tab_47_-_Supplementary_Table_7b-Unnamed_3
Caption: activities as general features for BRCA categorization (Extended Data Fig. 8a,b and Supplementary Tables **1f,g**)  Supplementary Tables 1–12

Genes (149): ABHD12, ACAT1, AGTR1, AKR7A3, ANOS1, AP3B2, APH1B, APLP1, APLP2, ASPHD1, ATG9B, ATL1, B4GAT1, BICDL1, BSN, BTF3, C11orf71, C5orf63, CACNA1C, CACNA2D2, CALM3, CAMK2N2, CAMLG, CARMIL3, CCNH, CDYL2, CELSR3, CEP15, CFAP36, CHGA, CHRM4, CHRNB2, CHST1, CYB5D2, CYP2A6, CYP2A7, DCDC1, DDX25, DISP2, DISP3, DNAJC6, DSCAML1, DYNLRB2, DYNLT3, FAM174A, FGF10, FRY, FSD1L, GDAP1, GLS2, GNG4, GPRIN1, GRIA2, GRM4, HCN2, HIGD1A, IGSF9B, INSM1, IQSEC2, KCNC1, KCNC2, KCND3, KCNH2, KCNK3, KIF16B, KIRREL2, LMBRD1, LMX1B, LRTM2, MADD, MAGI2, MAPK8IP1, MAPK8IP2, MGAT4A, MMP24, MPPED1, MRPS30, MTMR7, MYT1, NALF2, NAPB, NAV1, NIM1K, NOVA1, NRXN1, NRXN3, NSG2, NT5DC1, NTRK2, NUDT12, OTUD7A, P2RX6, PARD6A, PCDHA13, PCLO, PCSK1, PEX5L, PEX7, PHF21B, PIH1D2, PKD1, PPIP5K1, PPM1E, PRMT8, PSD, PTPRN2, RAB39A, RIMS2, ROBO2, RSPH3, RTBDN, RTN2, RUNDC3A, SARAF, SCAMP5, SCGN, SERPINI1, SETBP1, SEZ6L2, SIAE, SLC7A2, SMARCA1, SMPD3, SNAP25, SPA17, SREBF1, SRRM3, STMN3, SYN1, SYNJ1, SYP, SYT7, TLCD3B, TMEM121B, TMEM145, TMEM151A, TMEM198, TOLLIP, TRIM9, TXNDC15, UNC13A, VGF, VPS37A, VTN, WDR17, WDR31, WDR35, XKR7, ZNF483
Column: 43018_2022_510_MOESM2_ESM.xlsx-Tab_47_-_Supplementary_Table_7b-Unnamed_6
Caption: activities as general features for BRCA categorization (Extended Data Fig. 8a,b and Supplementary Tables **1f,g**)  Supplementary Tables 1–12

Genes (149): ARHGEF39, ASF1B, ASPM, AUNIP, AURKB, BIRC5, BLM, BUB1B, C9orf40, CACYBP, CCDC150, CCDC77, CCNA2, CCNB2, CCSAP, CCT3, CDC20, CDC25A, CDC25C, CDC45, CDCA2, CDCA3, CDCA4, CDCA5, CDCA7, CDCA7L, CDCA8, CDK1, CENPA, CENPE, CENPF, CENPI, CENPL, CENPW, CEP55, CHEK1, CIT, CKAP2L, CKS1B, CKS2, CLSPN, DBF4, DDIAS, DEPDC1, DEPDC1B, DKC1, DNAJC2, DONSON, DTL, E2F2, EME1, ERCC6L, ESPL1, EXO1, EZH2, FANCA, FANCB, FANCD2, FANCE, FANCG, FBXO5, FIRRM, FOXM1, GINS1, GTPBP4, GTSE1, HASPIN, HAUS8, HDGF, HELLS, HJURP, HROB, IQGAP3, ISG20L2, KIF11, KIF14, KIF15, KIF18A, KIF18B, KIF20A, KIF23, KIF2C, KIF4A, KIFC1, KNTC1, LIN9, LMNB1, MAD2L1, MASTL, MCM10, MCM3, MCM7, MELK, MKI67, MND1, MRPL9, MTFR2, NCAPG, NCAPH, NDC80, NEK2, NUF2, OIP5, ORC1, ORC6, PARPBP, PIF1, PIMREG, PLK1, PLK4, PRIM2, PRR11, PTTG1, RAD51, RAD51AP1, RAD54L, RBL1, RBM28, RUMY1, RUMY2, RUMY4, SACK1D, SGO1, SKA1, SKA3, SNRPD1, SNRPE, SPAG5, SPC24, STIL, STMN1, SUV39H2, TCF19, TICRR, TIMM8A, TPX2, TRIP13, TTK, TYMS, UBE2C, UBE2Q1, UBE2T, UBQLN4, UCK2, URB2, VPS72, VRK1, XRCC2, ZNF695
Column: 43018_2022_510_MOESM2_ESM.xlsx-Tab_47_-_Supplementary_Table_7b-Unnamed_9
Caption: activities as general features for BRCA categorization (Extended Data Fig. 8a,b and Supplementary Tables **1f,g**)  Supplementary Tables 1–12

Genes (136): ACAP1, ACTB, ACTBL2, ACTN1, ADA2, ADAP1, ADD3, ANKRD13A, ANXA2, AP2A1, AP2B1, ARHGAP15, ARHGAP25, ARHGAP30, ARHGAP4, ARHGAP45, ARPC1B, ARPC2, ARPC3, ARPC4, ARPC5, ARSB, BMP2K, CA5B, CALHM5, CAP1, CAPZB, CASP10, CASP4, CCDC80, CD180, CHD9, CLIC2, CNRIP1, COLEC12, CTHRC1, CTSL, CTSZ, DAB2, DERL3, DGKA, DOCK11, DOCK2, DOCK8, DOK2, DPYD, DPYSL3, EFEMP2, EFHD2, EHD4, ELMO1, ELMO2, EMILIN1, F13A1, FAP, FLI1, FOLR2, G6PD, GAS7, GGT5, GJA3, GRAP, HAAO, HLA-DRA, HOPX, HOXC10, IL16, ILK, INPP5D, ITGA4, KCTD10, KCTD12, KRT72, L3HYPDH, LACC1, LCP2, LGALS9, LIMS2, LPXN, LSP1, MGAT1, MRC1, MST1, MYL12A, MYO1G, NAGK, NCKAP1L, NEK6, NLRC5, NT5E, PARP4, PCDHGC3, PDGFRB, PDIA5, PDLIM2, PECAM1, PIK3CD, PIK3CG, PLA2G15, PLCB2, PLEKHM2, PLEKHO2, PLXNC1, PTGIS, PTPRC, PXN, RAPGEF1, RASA3, RASAL3, RASGRP2, RIPOR1, RNASE6, RNH1, S100A3, S100A4, SAMD4A, SBF1, SFXN3, SGCE, SKAP1, SNX17, ST6GAL1, STAT2, STK10, SUSD2, SYNE1, TBC1D2, TBC1D2B, THY1, TMCC3, TPK1, TRADD, WDFY1, WDFY4, WIPF1, ZEB2
Column: 43018_2022_510_MOESM2_ESM.xlsx-Tab_49_-_Supplementary_Table_7d-Unnamed_1
Caption: activities as general features for BRCA categorization (Extended Data Fig. 8a,b and Supplementary Tables **1f,g**)  Supplementary Tables 1–12

Genes (150): ABHD14B, ABLIM3, ACADSB, ACY1, AFMID, AHCYL1, AK1, AKR7A2, ALDH6A1, ANXA9, APPL1, ARFIP2, ATP8B1, B9D1, BAG1, BBIP1, BCAM, BMPR1B, BSPRY, C1orf56, CELSR1, CEP20, CGNL1, CHDH, CIB1, CIRBP, COPS4, COPS5, COPS6, COPS7A, COPS8, CRACDL, CRIP2, CROCC, CTBS, CXCL14, DDAH1, ECHDC2, EML2, ERBB4, ETFDH, FUCA1, FYCO1, GAMT, GLOD4, GMPR2, GNPDA2, GP2, GPX4, GRHPR, GSTM2, GSTZ1, HDDC3, HDGFL3, HEBP1, HMGCL, IDUA, IFT140, IFT172, IFT46, IFT52, IFT57, IFT70A, IFT74, IFT80, IFT81, IFT88, IL6ST, IMPACT, IVD, JMJD7, LANCL1, LHPP, LRRC57, LYRM9, LZTFL1, MAGI1, MAPT, MCEE, METTL26, MINDY1, MKS1, MLPH, MLST8, MPI, MUC1, MYO5C, NAXD, NHERF2, NISCH, NOSTRIN, NUDT2, NUDT6, OSCP1, PARK7, PDCD6IP, PEBP1, PHYHD1, PHYKPL, PKP4, POLI, PRR36, PRXL2B, PTGR1, PTGR2, PTPN23, RABEP1, RABGEF1, RBKS, REPS2, RGL2, RHBDF1, SCLY, SCRN2, SELENBP1, SENP8, SEPSECS, SERPINA11, SERPINB6, SNX1, SPR, SRR, SSH3, STC2, SUOX, SYTL1, TBC1D17, TBC1D9, THAP4, TKFC, TMC5, TOLLIP, TOM1L1, TOM1L2, TRIM3, TSTD1, TTC8, UACA, UBXN10, UBXN6, UMAD1, USP40, VMAC, WDR13, WDR19, WDR25, WDR35, WDR54, ZFYVE19, ZNF446
Column: 43018_2022_510_MOESM2_ESM.xlsx-Tab_49_-_Supplementary_Table_7d-Unnamed_4
Caption: activities as general features for BRCA categorization (Extended Data Fig. 8a,b and Supplementary Tables **1f,g**)  Supplementary Tables 1–12

Genes (139): ABHD14B, ABLIM3, ACADSB, ACY1, AFMID, AHCYL1, AK1, AKR7A2, ALDH6A1, ANXA9, APPL1, ATP8B1, B9D1, BAG1, BBIP1, BMPR1B, BSPRY, CELSR1, CGNL1, CHDH, CIB1, CIRBP, COPS4, COPS5, COPS6, COPS7A, COPS8, CRACDL, CRIP2, CROCC, CTBS, CXCL14, DDAH1, ECHDC2, EML2, ERBB4, ETFDH, FUCA1, FYCO1, GAMT, GLOD4, GMPR2, GNPDA2, GP2, GPX4, GRHPR, GSTM2, GSTZ1, HDDC3, HDGFL3, HEBP1, HMGCL, IDUA, IFT140, IFT172, IFT46, IFT52, IFT57, IFT70A, IFT74, IFT80, IFT81, IFT88, IMPACT, IVD, JMJD7, LANCL1, LHPP, LRRC57, LZTFL1, MAGI1, MCEE, METTL26, MINDY1, MKS1, MLPH, MLST8, MPI, MUC1, MYO5C, NAXD, NHERF2, NISCH, NOSTRIN, NUDT2, NUDT6, OSCP1, PARK7, PEBP1, PHYHD1, PHYKPL, POLI, PRR36, PRXL2B, PTGR1, PTGR2, PTPN23, RABEP1, RABGEF1, RBKS, REPS2, RGL2, RHBDF1, SCLY, SCRN2, SELENBP1, SENP8, SEPSECS, SERPINA11, SERPINB6, SNX1, SPR, SRR, SSH3, STC2, SUOX, SYTL1, TBC1D17, TBC1D9, THAP4, TKFC, TMC5, TOLLIP, TOM1L2, TRIM3, TSTD1, TTC8, UACA, UBXN10, UBXN6, UMAD1, USP40, WDR13, WDR19, WDR25, WDR35, WDR54, ZFYVE19, ZNF446
Column: 43018_2022_510_MOESM2_ESM.xlsx-Tab_49_-_Supplementary_Table_7d-Unnamed_5
Caption: activities as general features for BRCA categorization (Extended Data Fig. 8a,b and Supplementary Tables **1f,g**)  Supplementary Tables 1–12

Genes (150): ACAT1, ADCK1, AIMP1, AP3B2, ARB2A, ARHGEF3, ATPAF2, BCL2L13, C11orf52, C1QBP, CABLES1, CASZ1, CBX7, CCDC127, CCDC28A, CCDC91, CDYL2, CENPV, CETN3, CFAP36, CHGA, CKMT1A, COX6A1, COX8A, CPLX1, CPLX2, CRACDL, CUL5, DCAKD, DNAL1, DYNC2H1, DYNC2I1, DYNC2LI1, DYNLT2B, ECSIT, EPB41L4B, EXOG, FAM174A, FBXL17, FBXW9, FMN1, FNIP1, FRY, FSD1L, GDAP1, GDI1, GLOD5, GNL1, GPRIN1, HIGD1A, HSPA1L, IDNK, IFT172, IFT38, IFT43, IFT46, IFT52, IFT54, IFT70A, IFT74, IFT80, IFT81, IFT88, IQSEC2, JADE2, KIF13A, LRP11, LRP2, LZTFL1, MADD, MAST4, MBLAC2, MLLT3, MRE11, MRNIP, MSI2, MTUS1, NAPB, NDUFA10, NDUFA5, NDUFA6, NDUFA7, NDUFAF2, NDUFC2, NDUFS5, NDUFS6, NDUFS7, NOVA1, NOVA2, NPRL3, NUDCD2, PCMTD2, PCSK1, PCYOX1L, PDE4A, PDXP, PDZK1, PPFIA3, PPIP5K1, PPM1E, PPP1R3B, PPP2R2A, PRKCE, PTGR2, PURA, RAB3A, RABL2B, RAD17, RAD50, RAI1, RAP1GAP2, RARS1, RASEF, RELL1, RIC8B, RNF141, RPAIN, SARM1, SCG3, SCGN, SERF1A, SERPINI1, SIAE, SKIC3, SLC25A20, SLC25A35, SLC25A36, SLC39A6, SLC7A2, SMARCA1, SMIM29, SMPD3, SOWAHC, SPA17, SPATA18, SPICE1, STAM2, STMN3, SYBU, SYNJ1, SYP, SYT7, TEFM, TIPE3, TMEM63C, TRIM9, TSPAN31, USP30, WDR90, ZZEF1
Column: 43018_2022_510_MOESM2_ESM.xlsx-Tab_49_-_Supplementary_Table_7d-Unnamed_8
Caption: activities as general features for BRCA categorization (Extended Data Fig. 8a,b and Supplementary Tables **1f,g**)  Supplementary Tables 1–12

Genes (146): ACAT1, ADCK1, AIMP1, AP3B2, ARB2A, ARHGEF3, ATPAF2, C1QBP, CABLES1, CASZ1, CBX7, CCDC127, CCDC28A, CCDC91, CDYL2, CENPV, CETN3, CFAP36, CHGA, CKMT1A, COX6A1, COX8A, CPLX1, CPLX2, CRACDL, CUL5, DCAKD, DNAL1, DYNC2H1, DYNC2I1, DYNC2LI1, ECSIT, EPB41L4B, EXOG, FAM174A, FBXL17, FBXW9, FMN1, FNIP1, FRY, FSD1L, GDAP1, GDI1, GLOD5, GNL1, GRIN1, HIGD1A, HSPA1L, IDNK, IFT172, IFT38, IFT43, IFT46, IFT52, IFT54, IFT70A, IFT74, IFT80, IFT81, IFT88, IQSEC2, JADE2, KIF13A, LRP11, LRP2, LZTFL1, MADD, MAST4, MBLAC2, MLLT3, MRE11, MRNIP, MTUS1, NAPB, NDUFA10, NDUFA5, NDUFA6, NDUFA7, NDUFAF2, NDUFC2, NDUFS5, NDUFS6, NDUFS7, NOVA1, NOVA2, NPRL3, NUDCD2, PCMTD2, PCSK1, PCYOX1L, PDE4A, PDXP, PDZK1, PPFIA3, PPIP5K1, PPM1E, PPP1R3B, PPP2R2A, PRKCE, PTGR2, PURA, RAB3A, RABL2B, RAD17, RAD50, RAI1, RAP1GAP2, RARS1, RASEF, RELL1, RIC8B, RNF141, RPAIN, SARM1, SCG3, SCGN, SERF1A, SERPINI1, SIAE, SKIC3, SLC25A20, SLC25A35, SLC25A36, SLC39A6, SLC7A2, SMARCA1, SMIM29, SMPD3, SOWAHC, SPA17, SPATA18, SPICE1, STAM2, STMN3, SYBU, SYNJ1, SYP, SYT7, TEFM, TIPE3, TMEM63C, TRIM9, TSPAN31, USP30, WDR90, ZZEF1
Column: 43018_2022_510_MOESM2_ESM.xlsx-Tab_49_-_Supplementary_Table_7d-Unnamed_9
Caption: activities as general features for BRCA categorization (Extended Data Fig. 8a,b and Supplementary Tables **1f,g**)  Supplementary Tables 1–12

Genes (150): AHCTF1, ANLN, ATAD2, AURKB, BIRC5, BOP1, BRIP1, BUB1B, C1orf35, CACYBP, CCNA2, CCNB2, CDC20, CDC73, CDCA3, CDCA8, CDK1, CEBPZ, CENPF, CENPH, CENPS, CEP55, CHAF1A, CHAF1B, CHEK1, CHEK2, CIT, CKS1B, CSE1L, CTPS1, DDX47, DEK, DHX16, DNAJC2, DNMT1, DSCC1, ECT2, EZH2, FANCD2, FANCI, GINS1, GINS2, GINS3, GINS4, GMNN, GPATCH4, GTPBP4, GTSE1, HEATR1, HELLS, IMPA2, INCENP, ISG20L2, IVNS1ABP, KIF11, KIF14, KIF15, KIF22, KIF23, KIF2C, KIF4A, KIFC1, KIN, KNSTRN, KNTC1, KPNA2, LARP4B, LIG1, LIN9, MCM2, MCM3, MCM4, MCM5, MCM6, MCM7, MDC1, MDN1, MELK, MKI67, MORC2, MSH2, MSH6, NAA15, NASP, NCAPD2, NCAPG, NCAPG2, NCAPH, NDC80, NET1, NGDN, NKRF, NUF2, NUP153, NUP88, OGT, ORC2, ORC3, PCNA, PES1, PLK1, POGZ, POLD1, POLD2, POLD3, POLR1E, POLR3G, PRPF3, PRRC2C, PTMA, PUM3, PUS7, QSER1, RACGAP1, RAD51AP1, RBL1, RIF1, RIOK1, RRP1, RRP15, SACK1D, SAMD1, SKA1, SLBP, SLC4A1AP, SMARCA4, SMC2, SMG7, SPC24, SRPK1, STMN1, SUPT16H, TACC3, TK1, TNPO3, TONSL, TPX2, TRIP13, TTK, UBE2C, UBE2T, UBR5, UCK2, UHRF1, USP39, UTP25, WDHD1, WDR12, XPO5, ZWILCH
Column: 43018_2022_510_MOESM2_ESM.xlsx-Tab_49_-_Supplementary_Table_7d-Unnamed_12
Caption: activities as general features for BRCA categorization (Extended Data Fig. 8a,b and Supplementary Tables **1f,g**)  Supplementary Tables 1–12

Genes (133): AHCTF1, ANLN, ATAD2, AURKB, BOP1, BRIP1, BUB1B, CACYBP, CCNA2, CCNB2, CDC20, CDC73, CDCA3, CDK1, CENPF, CENPH, CEP55, CIT, CKS1B, CTPS1, DDX47, DEK, DHX16, DNAJC2, DNMT1, DSCC1, ECT2, EZH2, FANCD2, FANCI, GINS1, GINS3, GINS4, GPATCH4, GTPBP4, GTSE1, HEATR1, HELLS, IMPA2, INCENP, ISG20L2, IVNS1ABP, KIF11, KIF14, KIF15, KIF22, KIF23, KIF2C, KIF4A, KIFC1, KIN, KNSTRN, KNTC1, KPNA2, LARP4B, LIG1, LIN9, MCM2, MCM3, MCM4, MCM5, MCM6, MCM7, MDC1, MDN1, MELK, MORC2, MSH2, MSH6, NAA15, NASP, NCAPG, NCAPG2, NCAPH, NDC80, NET1, NGDN, NKRF, NUF2, NUP153, NUP88, OGT, ORC2, ORC3, PCNA, PES1, PLK1, POGZ, POLD1, POLD2, POLD3, POLR1E, POLR3G, PRPF3, PRRC2C, PTMA, PUM3, PUS7, QSER1, RACGAP1, RAD51AP1, RIF1, RIOK1, RRP1, RRP15, SACK1D, SAMD1, SKA1, SLBP, SLC4A1AP, SMARCA4, SMC2, SMG7, SPC24, SRPK1, STMN1, SUPT16H, TACC3, TKT, TNPO2, TONSL, TPX2, TRIP13, TTK, UBE2C, UBE2T, UBR5, UCK2, UHRF1, USP39, WDHD1, WDR12, ZWILCH
Column: 43018_2022_510_MOESM2_ESM.xlsx-Tab_49_-_Supplementary_Table_7d-Unnamed_13
Caption: activities as general features for BRCA categorization (Extended Data Fig. 8a,b and Supplementary Tables **1f,g**)  Supplementary Tables 1–12

Genes (97): AAMDC, ABR, ACTB, ADGRA2, AGAP2, AHNAK, AKNA, AKR7A2, AMPD2, ANKLE2, AP1M1, ARF4, ARL2BP, ARVCF, BLVRB, BNC2, CCDC102A, CDC42BPB, CDC42EP3, CLTC, CNOT12, CNPY4, COPA, CST3, CTNND1, DACT3, DBN1, DCLK1, DENND5A, DNPH1, EVL, EXOC8, EXOSC7, FAM110C, FGD6, FLNA, FLOT1, FOXO1, GAB1, GART, GPSM1, HMGCL, HSP90AB1, IFT88, IL16, ITSN1, KIAA1217, KIAA1671, KRT18, LAP3, LILRB4, LIMCH1, LRRK2, LSM1, LTBP1, MAP1A, MAP7D1, MAPK1, MAST4, MCCC1, MTMR10, MYH9, NBEAL1, NUCB1, PAK2, PDE4D, PEBP1, PICALM, PLXNA1, PPM1M, PPP2R3A, PRKD3, RBMS3, RCN1, RGCC, RILPL2, RP2, S100A16, SAMHD1, SBF1, SNX12, SNX17, STIM2, SVIL, SYDE1, TCF3, TCF4, TGOLN2, TRAPPC11, TRIO, TRIP6, UBA1, UBA5, YAP1, ZC3H14, ZCCHC8, ZNF592
Column: 43018_2022_510_MOESM2_ESM.xlsx-Tab_51_-_Supplementary_Table_7f-Unnamed_1
Caption: activities as general features for BRCA categorization (Extended Data Fig. 8a,b and Supplementary Tables **1f,g**)  Supplementary Tables 1–12

Genes (127): ACAP2, ACP1, ADAM17, AKT1S1, ALAD, ANKS1A, ANXA2, ARAP1, ARHGDIA, ARID1A, ATF7, ATRX, BCAR3, BEND5, CAMSAP1, CAND1, CASKIN1, CCM2, CEP78, CHD1, CIC, CLTC, CSNK1D, CTNND2, DKC1, DOCK5, DPF2, DUT, DVL1, EEF1A1, EIF4G3, ENO1, EPB41L3, EPN2, EPS15L1, FARP2, FNIP1, FRMD8, GAPDH, GLO1, GPAM, GPI, GTF3C4, HIVEP3, IRF2BPL, KIF12, KRT8, LCOR, LDB1, LMOD1, LMTK2, MADD, MAML3, MAP4, MEF2D, MIER1, MTSS1, MVP, MXRA5, MYH10, MYO1D, NANS, NAV3, NBN, NFIX, NISCH, NUCKS1, NUP98, P4HB, PANK2, PARD3, PARD3B, PCDHGC3, PCK2, PCLO, PGM1, PGM2, PKM, PLEKHG5, POGZ, PPIP5K1, PPP1R9A, PRKG1, PRRT3, PSD3, PSMB8, PXN, QSOX1, RBM15B, RCAN1, RCC1, RCOR1, SAFB, SEC16A, SH3PXD2B, SIX5, SLC4A7, SLC9A1, SMARCC2, SORBS1, SPECC1, SPTBN4, SQSTM1, SRRT, SRSF11, SVIL, TALDO1, TBC1D1, TBX2, TBX3, TESK1, TJP1, TLN1, TNK2, TP53BP1, TPI1, TRIM2, UCK1, UNC5B, UQCRFS1, UVSSA, VAV2, VCP, WASL, WDR47, ZBTB37, ZNF213
Column: 43018_2022_510_MOESM2_ESM.xlsx-Tab_51_-_Supplementary_Table_7f-Unnamed_6
Caption: activities as general features for BRCA categorization (Extended Data Fig. 8a,b and Supplementary Tables **1f,g**)  Supplementary Tables 1–12

Genes (107): ACAP2, ACP1, ADAM17, AKT1S1, ALAD, ANKS1A, ANXA2, ARAP1, ARID1A, ATF7, ATRX, BCAR3, BEND5, CAMSAP1, CAND1, CASKIN1, CCM2, CEP78, CHD1, CLTC, CTNND2, DOCK5, DUT, DVL1, EEF1A1, EIF4G3, ENO1, EPB41L3, EPS15L1, FARP2, FNIP1, FRMD8, GAPDH, GLO1, GPAM, GTF3C4, HIVEP3, KIF12, LCOR, LDB1, LMOD1, MADD, MAML3, MAP4, MEF2D, MIER1, MTSS1, MVP, MXRA5, MYH10, MYO1D, NANS, NAV3, NISCH, NUCKS1, NUP98, P4HB, PANK2, PARD3, PCDHGC3, PCK2, PGM1, PGM2, PKM, PLEKHG5, POGZ, PPIP5K1, PRKG1, PRRT3, PSD3, PSMB8, PXN, RBM15B, RCAN1, RCC1, RCOR1, SAFB, SEC16A, SH3PXD2B, SIX5, SLC4A7, SLC9A1, SMARCC2, SORBS1, SPECC1, SPTBN4, SQSTM1, SRRT, SRSF11, SVIL, TALDO1, TBC1D1, TBX2, TBX3, TESK1, TPI1, TRIM2, UCK1, UNC5B, UQCRFS1, UVSSA, VAV2, VCP, WASL, WDR47, ZBTB37, ZNF213
Column: 43018_2022_510_MOESM2_ESM.xlsx-Tab_51_-_Supplementary_Table_7f-Unnamed_7
Caption: activities as general features for BRCA categorization (Extended Data Fig. 8a,b and Supplementary Tables **1f,g**)  Supplementary Tables 1–12

Genes (129): ADCY9, AFF4, AKAP10, AMPH, ANAPC2, ANK3, APBB2, ARHGEF16, ARHGEF2, ARL6IP4, ATP13A3, ATP1A1, BCAR3, BCAS3, BLTP1, BLTP3B, BORCS5, BRAF, BRAT1, BUB3, C11orf96, C2CD2L, CA2, CARMIL2, CDK12, CEP131, CHD3, CHGB, CIC, CLASP2, CSTF2, CTNNB1, DCLK1, DIS3L2, DLG1, DTNB, EEF1B2, EPB41L1, ETV6, FAM219A, FAM91A1, FUBP1, GIGYF2, GOLGA1, GSE1, HERC1, HERC2, HID1, HNRNPH3, HSPA4, HTT, IFT140, IL6ST, ING4, IRS1, IRX2, KAT6B, KDM1A, KIAA1671, KIF1C, KLF16, KMT2A, LARP7, LIMCH1, LSR, MACF1, MARK2, MARK3, MAST4, MED15, METTL3, MGRN1, MOCS3, MON1A, MON2, MPLKIP, MTCL2, MYH10, NAV3, NECTIN2, NEDD4L, NFIX, NHSL2, NHSL3, NPM1, OSBP, OXR1, PACSIN2, PAN3, PARP8, PAXBP1, PCLO, PDE4D, PDZK1, PKN1, PODXL, PPFIA3, PPIP5K1, PPP1R9A, RABL6, RAI1, RFX5, RPGR, RPL13, SACK1G, SHROOM3, SIPA1L3, SLC12A2, SLC44A2, SPAG1, SRCIN1, SRP72, SRSF11, TACC2, TANC2, TBC1D10A, TBC1D4, TERF2IP, TMEM184B, TMEM94, TNS2, VPS50, VPS54, WDR11, WNK1, YTHDC2, ZC2HC1A, ZDHHC5, ZNF592
Column: 43018_2022_510_MOESM2_ESM.xlsx-Tab_51_-_Supplementary_Table_7f-Unnamed_12
Caption: activities as general features for BRCA categorization (Extended Data Fig. 8a,b and Supplementary Tables **1f,g**)  Supplementary Tables 1–12

Genes (113): ADCY9, AFF4, AKAP10, AMPH, ANK3, APBB2, APC2, ARHGEF16, ARHGEF2, ARL6IP4, ATP13A3, ATP1A1, BCAR3, BCAS3, BLTP1, BLTP3B, BORCS5, BRAF, BRAT1, BUB3, C2CD2L, CA2, CARMIL2, CDK12, CEP131, CHD3, CHGB, CLASP2, CSTF2, CTNNB1, DCLK1, DIS3L2, DLG1, DTNB, EPB41L1, FAM219A, FAM91A1, FBP1, GIGYF2, GOLGA1, GSE1, HERC1, HERC2, HID1, IFT140, ING4, IRS1, IRX2, KAT6B, KDM1A, KIAA1671, KIF1C, KLF16, KMT2A, LARP7, LIMCH1, MACF1, MARK2, MARK3, MAST4, MED15, METTL3, MGRN1, MOCS3, MON1A, MON2, MTCL2, MYH10, NAV3, NEDD4L, NHSL2, NHSL3, NPM1, OSBP, OXR1, PACSIN2, PAN3, PARP8, PAXBP1, PDE4D, PDZK1, PKN1, PODXL, PPFIA3, PPIP5K1, RABL6, RAI1, RFX5, RPGR, RPL13, SACK1G, SHROOM3, SIPA1L3, SLC12A2, SLC44A2, SPAG1, SRCIN1, SRP72, SRSF11, TACC2, TANC2, TBC1D10A, TBC1D4, TERF2IP, TMEM184B, TMEM94, VPS50, VPS54, WNK1, YTHDC2, ZC2HC1A, ZDHHC5, ZNF592
Column: 43018_2022_510_MOESM2_ESM.xlsx-Tab_51_-_Supplementary_Table_7f-Unnamed_13
Caption: activities as general features for BRCA categorization (Extended Data Fig. 8a,b and Supplementary Tables **1f,g**)  Supplementary Tables 1–12

Genes (126): ACIN1, ACOX1, ADNP, ANAPC1, ANAPC2, APIP, ARHGEF18, ARHGEF7, ASH1L, ASPM, BOD1L1, CDAN1, CENPC, CENPE, CENPT, CEP350, CHAMP1, CLSPN, COPS3, CUL4B, DCP2, DIS3L2, DLGAP4, DOT1L, DPF2, DSN1, DSP, DYNC1LI2, EHD1, EIF2AK2, EPB41, FAM76B, FBXO28, FGD1, FKBP3, FOXM1, FZR1, GON4L, H1-10, HADHA, HEBP2, HMGA1, HNRNPA3, HP1BP3, ILF3, INO80B, KAT7, KATNBL1, KIF18A, LAMTOR1, LIN54, LMNA, LMNB1, MAP4, MAP7, MAP7D1, MAPRE2, MCM3AP, MIOS, MIS18BP1, MPHOSPH9, MYO9A, NDE1, NOLC1, NPM1, NRF1, NUCKS1, NUP98, OCIAD1, ORC1, PDS5B, PEX1, PHF14, PHF20, PHF8, PKN1, PPP4R2, RANBP2, RANBP3, RBBP5, RBMS1, RBMS2, RPA1, RPS27A, RREB1, RRP36, RSF1, SCAF11, SCRIB, SETD1B, SETD2, SMARCA1, SMPD4, SMTN, SON, SPEN, SRGAP2, SVIL, TCOF1, TERF1, TERF2IP, TET3, TFDP1, THRAP3, TLN1, TMCO1, TP53BP1, TRPS1, TSLIG2, UBE4B, UBTF, USF2, USP1, USP34, VPS13D, XRCC6, YEATS2, ZBTB9, ZFP3, ZNF239, ZNF24, ZNF397, ZNF507, ZNF787, ZNF852, ZZZ3
Column: 43018_2022_510_MOESM2_ESM.xlsx-Tab_51_-_Supplementary_Table_7f-Unnamed_18
Caption: activities as general features for BRCA categorization (Extended Data Fig. 8a,b and Supplementary Tables **1f,g**)  Supplementary Tables 1–12

Genes (110): ACOX1, ADNP, APC2, APIP, ARHGEF18, ARHGEF7, ASH1L, ASPM, BOD1L1, CDAN1, CENPC, CENPE, CENPT, CEP350, CHAMP1, CLSPN, COPS3, CUL4B, DCP2, DIS3L2, DLGAP4, DOT1L, DSN1, DYNC1LI2, EHD1, EIF2AK2, EPB41, FAM76B, FBXO28, FGD1, FKBP3, FOXM1, FZR1, GON4L, HADHA, HEBP2, HMGA1, HP1BP3, INO80B, KAT7, KATNBL1, KIF18A, LAMTOR1, MAP4, MAP7, MAP7D1, MCM3AP, MIOS, MIS18BP1, MPHOSPH9, MYO9A, NDE1, NOLC1, NPM1, NRF1, NUCKS1, NUP98, OCIAD1, ORC1, PDS5B, PEX1, PHF14, PHF20, PHF8, PKN1, PPP4R2, RANBP2, RANBP3, RBBP5, RBMS1, RBMS2, RP1, RPA1, RPS27A, RREB1, RRP36, RSF1, SCAF11, SETD1B, SETD2, SMARCA1, SMPD4, SMTN, SON, SPEN, SRGAP2, SVIL, TCOF1, TERF1, TERF2IP, TET3, TFDP1, TMCO1, TRPS1, UBE4B, UBTF, USF2, USP1, USP34, VPS13D, YEATS2, ZBTB9, ZFP3, ZNF239, ZNF24, ZNF397, ZNF507, ZNF787, ZNF852, ZZZ3
Column: 43018_2022_510_MOESM2_ESM.xlsx-Tab_51_-_Supplementary_Table_7f-Unnamed_19
Caption: activities as general features for BRCA categorization (Extended Data Fig. 8a,b and Supplementary Tables **1f,g**)  Supplementary Tables 1–12

Paper: PMC9970878 (part 5 of 7)
